Paper: PMC11991919 (part 1 of 3)
Source: Rummagene, which extracts columns of genes from supplementary tables. Genes are given as human symbols even where the study used another organism, and not in the table's order.

Column: 41556_2025_1642_MOESM4_ESM.xlsx-sup_table_2-Supplementary_Table_2_Lineage_markers_for_guinea_pig_preimplantation
Genes (504): SERPINE2 IL17RD CASK NHS CDK5RAP2 CD200 TUBA1B ADAP1 MYOM3 TFAP2C MSMO1 SEPTIN9 DDAH2 MEST MUL1 R3HDM4 RHOC SEMA6A SLC25A15 ZFC3H1 CLEC4G GLOD5 FURIN PHGDH HK1 PECAM1 CDCP1 PDE4D PPM1J CPPED1 TGFB3 HS3ST3B1 ARL6IP5 DUSP4 ABLIM1 KIAA1191 ASCL2 ECT2 CALD1 GPRC5B TRPM6 RIN1 DAG1 PDIA3 DENND2C AFF1 IGFBP2 TSPAN2 PEA15 RAB18 MYH9 SLC17A6 B3GNT5 MT1F OVOL1 LRRC1 CTTN EMB MTRES1 PITX1 TSHZ3 MCRIP2 RPN1 DNM3 RPS3A PTGS2 DUSP10 ANXA1 EFHD1 EPHX1 ATP2B1 UBE2E3 PDE3A FN1 TIMP1 SPNS1 ITM2B DBI SLC25A5 DCBLD1 GPX2 KRT18 ECI2 NEU1 LGALS2 RBM26 UCK2 SLC30A1 DSG2 ARHGAP31 ZP2 TBC1D1 CASTOR2 RXRA ZNF382 HSPA8 SLC35A3 TFAP2A TMEM245 SARS1 TET2 GALNT3 HKDC1 FLT3 RAPH1 SLC35E4 SELENOS CTSV CLDN4 CD47 CCSAP CDS1 TBC1D2 CPM GPN3 PHLDB2 NCOA3 SLC6A19 MAP3K20 GAPDH PCOLCE2 TAF1D TAF4B GPRC5A SLC44A2 ARHGAP29 ABCE1 UQCR10 BIRC5 DSP LPIN2 ULK1 NUPR1 SDHB H2AZ2 UBE4B MSH2 DNAJA1 FGFR2 EI24 ABCD3 CTNS SLC9A1 ST6GALNAC4 YAP1 GPR17 RNF141 TMEM229B CRABP2 LIFR FABP5 MCM6 DOCK7 KRT7 SUB1 ITGB6 PRDX2 NID2 MYO1D ATP6V0C COLEC12 CHD7 TUBA4A CXADR FABP3 ELF5 AKAP12 SLC4A11 SERPINB8 EML4 HMGCS1 B3GALNT2 PSMD14 TSLIG3A TCF7L1 PLEKHA5 TMEM14C ANAPC11 TXN2 SOX4 MIOX STK31 NOP56 NR2F2 STMN1 PSPH EFNB2 RB1CC1 CSRP3 PRDX1 RPL3 EPRS1 GRINA FARP1 FGFR4 POLDIP2 PAK1 YBX3 PSMD11 CD82 ACTN1 ACTG1 LRRC32 LAMC1 SCARF1 AMD1 NUDT2 MTFR2 LCP1 MYL11 PNPLA8 GRB7 PPIL4 ESRRG SWAP70 PTPRE CORO1C GLO1 CCNA2 ZFAND2A DEF8 RNASET2 NEDD9 LRRC71 ANXA7 PACSIN2 FEZ1 RAB4A ASAP1 PPIB ZMYND12 SLCO4A1 SOD3 TET1 KRT8 ALG13 EPHA7 CNN3 RNF122 SLC1A3 PIP4P2 RASSF4 FOXN3 NUCKS1 FBXO5 RABAC1 NHERF1 GSTM1 PARP6 ADTRP RHOU ETF1 JPT1 PRKAB2 NANS MDH1B YWHAE GATA4 HINT1 SRPK2 MIF MXD1 EPN2 ARG2 SLC40A1 CDH3 WDR45 HIPK2 KLF4 CDH1 PDGFRA ST6GAL1 SNX8 PKP2 LAMB1 PRPF40A PRICKLE3 PDIA6 TYRO3 PLP2 SMYD2 HNRNPF MYC USP9X DENR FLNB CLN3 RAB11FIP4 RASSF8 CYP1B1 FST DYSF DKK1 FZD3 DDIT3 DKK3 RSPO3 SH3BGRL3 KRT80 COA7 SEPTIN6 TEX101 HSPB8 TACC1 TNPO1 PHF6 PDLIM1 GEMIN6 HNMT MYOF MAT2B HPS3 GK5 MPC1 CHAC2 MYH10 TMPRSS11E ANKFY1 ELF3 WLS KLF6 SLC27A2 SLC23A2 RAB43 GPAT3 IARS1 H1-1 SOAT1 HELLS PTGES WARS1 ATOX1 TMA16 SERTAD1 GCAT SYNE3 ARPC2 GJB5 MINDY1 STXBP4 SEMA6D RUNX1T1 NANOG HPRT1 SNF8 RUNX1 PAPOLA LITAF IRX3 DST STYX BTG2 PERP AK7 LYNX1 CSGALNACT2 ESAM SNX3 ARPC5 CBLL1 DERL2 PITPNA MAD2L1 SLC25A31 CLIP1 SLC2A5 IL6ST CTSA KRT19 GALK1 RGN TKT PMM1 NDUFB4 CUL2 EPCAM DGKE SQSTM1 WNT10A EXOC3L4 STK26 LRPAP1 WWC3 SLC6A6 ITGA7 PLAT GPIHBP1 CDH5 GNAI1 RPIA CDX2 CA12 ACSL3 NEBL SAR1B ADAP2 ACTB CUBN RBM47 ARRDC1 MMADHC ITGAV PRPS1 PHOSPHO1 CMTM4 TAF12 OAT MRGPRG ASAP2 TNFRSF21 COL4A1 FRMD4B FAM89A PSAT1 ACTN4 USP2 EPHA4 MPZL1 CD34 THAP9 WDR55 PPARG RALB PSIP1 TNFRSF12A ZMYM1 TPMT NUCB2 ERH PWWP2A BLTP2 CTTNBP2 ARMCX3 PLLP NAXD PDGFA SLC15A2 TXNRD1 PTGIS CLDN3 ARG1 GFPT2 FAF2 TSPAN5 SUMO3 LRRFIP1 CENPH DDX17 CADM1 ABCA1 SPIC FNIP2 UCP2 HNF1B SUMO1 ID1 OSBPL5 ELMO1 GNPTAB GSK3B CCPG1 HIC2 JADE2 IGSF10 NEK6 ATXN7L1 SEC63 GATA3 DNMT3A RAB7A SUPT4H1 SLC7A8 CTSB GABARAPL2 ADAM19 CAPN2 PLEKHH1 TMEM109 WFDC2 MOV10L1 IDH1 SYCP1 BANF1 RAB5A MTSS1 TPM1 SDC2 PLEKHA2 RNF7 PLA2G4A SMC4 SLC16A1 SRRT GPX8 GABARAPL1 KIF13B EIF4H FBXO31 NEFL BLVRB CYSTM1 MRS2 WDFY1 COBLL1

Column: 41556_2025_1642_MOESM5_ESM.xlsx-sup_table_3-Unnamed_1
Genes (197): ZNF740 E2F7 DLX1 KLF9 XPA ATMIN EPAS1 ZNF574 ATF4 GATA6 HMGN3 PRDM14 KLF8 DDIT3 ZNF706 ZNF710 RBSN SNAI3 RXRA VSX2 MEF2D EOMES ZNF143 HNF1B GPBP1 THAP12 SREBF2 HSF1 L3MBTL3 ELK4 ELF3 MYCN ZFY MAX SNAPC2 HMGA1 BCL6 ZNF451 TFAP2C DLX2 MXD4 TSHZ3 VDR ETV3 E2F8 ZSCAN21 GSC CSRNP1 TFEB ZNF793 SP1 ZSCAN29 ZNF296 KLF3 ZBTB35 IRF5 ZBTB10 GMEB1 PAX6 TFCP2L1 NR4A3 THAP1 PPARG ZBTB18 THAP9 PAX8 GATA3 MTERF3 LHX1 ZNF532 CXXC5 PITX1 ZZZ3 YBX3 PHF20 ZBTB44 MBNL2 GTF2I STAT3 REPIN1 STAT6 CCDC17 ASCL2 ZNF445 NFE2L2 PURB POU1F1 SPEN ATF2 RUNX1 MBD2 MLXIP GRHL2 SPIC ZNF146 ZNF592 PRDM4 JAZF1 PCGF2 TOPORS LCOR ESRRG CGGBP1 TBP AHDC1 ZNF527 ATF3 NANOG GATA2 PRMT3 DNMT1 TFEC SMAD3 ARHGAP35 ZBTB17 TET2 FOXK2 ZNF655 GMEB2 FOXO6 TSC22D1 TCF7L1 ELF5 ZBTB45 FOS KLF6 IRX3 RLF ARID3A NR2F2 E2F1 TFAP2A RFX7 ZNF76 KLF4 TCF12 CIC CBX2 RBPJ FOXO4 HEY2 ZNF462 CXXC1 NCOA3 NR5A2 CDX2 HIC1 JDP2 ZBTB43 TP53 MAFG PBX3 USF1 THAP11 SOX4 SALL1 OVOL2 SNAI1 AHCTF1 KCMF1 POU3F1 TGIF2 RREB1 BHLHE40 BAZ2A NFYA POU5F1 PRDM1 HBP1 MGA ESRRB CENPT NFAT5 E2F4 FOXJ2 ZNF526 ZBED6 KLF10 FOXN3 TET1 OVOL1 KAT7 ZBTB25 NME2 ZNF217 TCF4 NR1H2 GLYR1 ZFP90 IRF3 SNAPC4 HIC2 AEBP2 ZNF518B ZNF598 DMTF1 MXD1

Column: 41556_2025_1642_MOESM6_ESM.xlsx-supt4_Human_EPI_TE_PE_DEG-Gene
Genes (1690): PGM1 SLC39A14 ESRP1 PCLAF BRWD3 SLC7A8 LYAR TEAD4 NSD1 RBM47 P4HA1 NENF DEPTOR FBXL20 PTGR1 P4HB FAM110A GEMIN2 FDPS LAMA4 PTPN12 TBC1D14 CFAP92 PRICKLE1 GYPC PGF F11R PIMREG KLRG2 ALDH1A1 EDEM1 DUSP3 ZPR1 MTPN MARS1 ZFAND2A DMAC1 ABHD12B SEC11A TIPIN HOMER2 ACTB GNPAT PLEKHA4 CAPN2 CASP6 SLC6A6 PAPOLA PTGES2 TMBIM1 TMEM167A UQCRFS1 CDS2 RESF1 SMAD7 CFAP251 GDPD2 ATP6V1B2 GJA1 TBL2 CPT1A HLA-E NUP50 TNFSF9 MT1X UBE2G2 TPI1 CTSA ARPC5 UGP2 SPARC ARHGEF16 CD99 GYS1 OAZ2 MICOS13 PRDX1 YES1 VGLL1 CBR3 TMEM131L RP2 CALM3 POLD2 RNF114 FUT8 SH2B3 NEFH ENTPD6 CXADR RAB11FIP4 DCTN5 OAT GHITM ANP32A TSPAN15 SCYL1 ZNF296 PPARG SLC38A1 VASH2 MANBA RPS19BP1 HLTF ARGFX SNAPC3 UQCRH EIF4EBP1 CDC42SE2 SLC25A5 USP28 LRRC41 PSRC1 SEPTIN11 OSBPL9 ACADS SCAMP1 SKP2 PTN RNF125 LGALS1 EPHB4 GCNT3 KRT8 CTNNAL1 EHD1 CFAP95 UGDH TENT5B KDM4A DIAPH2 RAB3D MYBL2 RPUSD3 AP2B1 PLXND1 PACSIN3 RBM25 BRDT TENM3 NRBP1 RNASET2 TBCA LPAR2 UGCG SARS1 MRPL16 BRMS1L GAST BTLA TCEA1 EPB41L3 JADE1 PDCL3 SMIM10L1 IGFBP2 PINK1 ATP13A3 DDX1 MT1H EEF1E1 BZW2 ABHD5 ISG20L2 MSTO1 SESN1 MRS2 HTT ARF3 NGEF FLOT1 MRPL48 CDHR1 CHST2 ATAD3B PRC1 MLLT11 DLC1 EIF5B MGST3 G3BP2 FGFR1 GNAI2 LRATD2 GABARAPL1 BLMH SLC27A2 POMP KANK1 PROSER1 OXA1L FBXO7 ZNF318 AMOT AIF1L ERVMER34-1 ELOVL1 CARHSP1 ANXA11 HUS1 USP3 GRAMD2A LYPLA1 BAG3 NSMAF CERS6 PLS3 AAK1 SLC7A4 TYRO3 TCF7L2 TMEM62 C19orf85 CDCA5 TMEM37 SRGAP1 B3GNT7 SLC19A2 ASRGL1 PRPS1 CLDN4 ANKS1A UBE2V2 P3H1 RAB8B NME1 FGF4 SRSF1 SNX8 PKP2 SOD1 FKBP4 SELENOS JMJD6 JDP2 SLC5A5 MAST2 ETV1 MYO10 NPC2 DNAJA1 CTNNB1 SERF2 CHST12 ZNF165 MACF1 CCDC86 CCNE2 SAT1 NME1-NME2 CAST TMEM97 CREB3L2 PARD6B COLEC12 STAT3 CCNDBP1 ACSL1 RAB31 SLC39A10 CTSE PTK2B PTS TPM4 GSE1 KLB INSR CLPX MCFD2 HENMT1 ZNF114 SH3KBP1 ARFGAP3 STS ITIH5 SBNO1 G2E3 ZDHHC9 DENND2C FHIP1B SUN3 DDX18 HSPB1 FAM151A SLC25A38 PIM2 AFF4 PLOD2 BAK1 TUBA1B GPRC5B SSR2 PMAIP1 SLC23A2 RRM2 ATP5MC2 ATP1B1 ACTG1 CMPK1 DAG1 DCTN1 DPPA4 LMBR1L ATG9B ITGAM NLRP7 HMOX1 LRRC58 PPARGC1B MACROH2A1 NUP62 TUBB2B ACOT11 CDH11 RSRP1 AKAP13 FN1 KALRN SPRY2 RXRA ARHGAP10 TXNL1 APOBEC3C WDR1 PITPNC1 PHACTR2 EGLN3 TBC1D23 YPEL2 ZNF462 IDH2 MAGED1 NR1H2 SLC35F6 DNAJB9 BMP2 SLC7A7 NEDD4L NUDT15 RHOBTB1 CCNK DPY19L1 LEFTY1 EIF4EBP2 GAB2 TMSB4X VTI1B PRR13 NBR1 CMC2 ETHE1 UTF1 DAPK1 HERPUD1 TARS2 PXDN TSPAN13 REST DBN1 IGSF1 ABCD3 DLX3 FADS2 FUCA2 MPZL1 ENC1 PPT1 CDC42EP1 KCTD15 MRPL27 XAGE2 SETX PKIB SERPINB9 VCF1 SLAIN2 LRIG1 THOC5 AMOTL2 PHACTR1 LRP4 SLC28A3 MRPS26 BAZ1A CAMK2G SLC5A6 LHFPL6 PFKL INPP5D G6PC3 AMT VCL CCDC80 RRAD ATP13A2 PSMB5 TRIM26 SNRPN ALPG DONSON GPR108 IVNS1ABP PTPN2 PRPSAP1 POLD1 TFAP2C PWWP2B ZFP36L2 CASP8 CPN1 ARHGAP42 MARCKS FOSL2 PSORS1C2 C2CD5 LDLRAP1 HNF4A MCU DNAJC8 MRPS23 ADAM15 MCRIP2 TBC1D16 MAPK1 PID1 RTP3 SLC6A8 DPYSL2 PTP4A1 DNAJA2 NR6A1 ETNK2 AMOTL1 BCAT2 COCH EBNA1BP2 CAMK2D CAPNS1 KDM6B FLVCR1 RIOK1 TM2D2 KNSTRN NNT RASD1 MT2A HMGB3 CD44 ZFP57 ODAM CYP2E1 PKP3 EIF2AK1 MYH10 SAR1A GATA3 SLC40A1 BTG1 SRXN1 COX6C CEP85 SEMA4B LRRC47 PRCP PLIN2 SEPTIN7 NUAK2 RANBP2 BCL11A NR2F2 LGALS16 NIPA1 SOX17 TRIP10 FOXR1 KRTCAP3 IMPDH1 TDRP PDGFA PEMT RPL14 ATXN7L3B CENPA GRAMD1A NAV1 SLC1A5 KLF9 CDK2AP2 ALDH2 CTSC CDC27 SPHK1 IQGAP3 HSPA1B VGLL4 SLC16A9 PPIB EHD4 CREB3 CCDC97 PTPRG MTA3 HUWE1 PLCD1 RNF44 CYP11A1 DNMT3A RASSF8 FAM162B ABR SERPINE1 KDELR2 TET2 TCEAL9 FABP3 BFAR PPP1R2 ATXN3 ZNF143 ATP1B3 MBNL3 SYNGR2 NEFL RIMKLB TNFRSF1A MAP4K1 BUD23 SUPT4H1 OLFML1 NETO2 RAI14 PPP1R15B WDHD1 S100A6 NHERF1 CENPE PLXNB1 TDG LPIN1 PARP1 OPN3 ACOT8 PPID CTSV SOX15 SETD3 TMEM106C LBH DPP4 FRMD4B ABCB8 PAPSS1 KHDRBS3 TRIM60 UBE2J1 MYOF UNC5B AFG3L2 KDM4C TRIM8 SMAD9 RNF8 CCT6A CPEB4 TEC GLA MBOAT7 CTSF GLUD1 NECTIN2 PLA2G4F CDCA7L PTMA PELO EEIG2 FRAT2 TMEM205 PHKA2 PMEPA1 SLC7A2 SMAD5 MYADM GLRX3 CCNE1 NUFIP2 CACHD1 SELENOH RFK PPP1R14A GREB1L PGM3 JAG1 WWC2 CDC42EP4 TLE1 TGIF1 RGS5 CD200 POLR2A PTGES TMX4 TCF19 NOLC1 PHLDA1 MT1G HACD2 AEN FBXO36 LDAF1 TMEM52B SPSB2 SDC1 RAB29 ELOB SPPL2A MYO5B NET1 UPP1 FLII FRMD4A SUCLA2 DEDD2 WNT3 SLC25A12 SLC34A2 ECHS1 PSAT1 NFE2L2 TEAD1 POU5F1 KLHL8 NFKBIA MTHFD1L SAMHD1 MED12L PHB1 TMEM123 PARN TXNDC12 KLF7 CMTM7 BIN2 CYRIA IFI16 ADAR MARCHF6 RND2 SLC9A1 RABAC1 MAP1B KCNN4 ANP32B SIAH1 PSMA5 UNC119 EIF3I NQO2 CALD1 TRIP6 PDIA6 LAMB1 SOX2 ACE TACSTD2 UBAP2 DCTN2 ESCO1 S100A14 RGS9 CD164 CTNS MSN SAMD8 TRIML1 COL4A1 KLF8 CAPZA2 SGPP1 THOC2 GPR161 RPL8 NANOG MRGPRX1 LGALS3 ATRX PKM GART MKRN1 MUC15 F2RL1 CACNB3 FYB1 MDK GINS3 MRPS15 PLSCR1 SKIL EMP2 TMPRSS2 HIP1 ADAM19 GCHFR SHMT2 CDK2 HSD17B1 SLCO2A1 SPIN4 DND1 PLPBP SIRAL2 REX1BD EFR3B PLXNA2 ATP6V1A KLHL18 RAB11A RPN2 CD2AP PGAP6 GTF2A2 RARS1 ADD3 TRIP4 FAM124A GNS ADK ILRUN XPNPEP1 STMN1 KIF1C NAA60 APEX1 CMTM6 YAP1 MDFI RUNX1T1 GPR160 CNNM2 ELF3 PSMB7 CREBL2 RSPO3 FIGN IFRD1 DCAF4 GAB1 TFRC LAMP2 NREP BEX3 CEACAM6 CD63 TOMM34 GTF3C1 PDGFRA TIMM22 MGAT1 FLRT3 ZNF385A NOP16 FNDC4 VSNL1 TPM2 CFLAR GSTP1 CXCL12 CGN AGL ANO6 PRTG SH3RF1 FRZB ITSN1 FST RAD51 TGFBR3 PDHB CLSTN1 POLE3 REC8 CHD1L CYB5D1 FADS1 SPP1 PDIA4 LYN VAMP8 SLC31A1 BCOR SLC25A44 PARD3 LAD1 CYP2S1 GPCPD1 CDH2 RHOU NID1 PLIN3 MDP1 PSMA4 SRPK2 RMND1 MTOR BLOC1S6 BEND4 NFKB2 GPR176 CYB5B VCAN ETFA RBM8A GSTO1 PHKA1 LRP2 TBCD SPDL1 GRHL3 TMEM63A UTP6 CD320 RGS10 CCDC47 SGMS1 DGKD PLOD1 RBPMS2 CEP85L SLC39A9 FBP1 FBL CCR8 YBX3 OOEP DOCK6 DENR CNR2 DDX3Y CCNG1 ACKR2 FASN RACGAP1 GTF2I PHLDA3 APOA2 ZNF410 USP9X ZNF592 GDI2 HSPB8 EPB41L2 MPV17L2 DBNDD2 PRDM11 IDH1 NDUFAB1 CMBL CNIH4 KTI12 UTRN FTL SLC16A10 SLC7A5 KATNB1 MRPL18 IFI30 SNX2 COL4A2 FANCD2 SEPHS2 BICD1 LY6E HSD3B1 FANCA ATP6V1C2 ATG5 CBR1 UQCC3 SP8 COBLL1 ZNF655 ACLY SEC61G ATP6V0A4 DAB2 TFCP2L1 OXT IFITM2 GAS7 PRDX2 RASGEF1A TWF2 RPS20 NAXE NABP1 SLC25A37 ID1 ZYG11A B3GNT2 TOMM7 CERS5 DPPA5 ADM SELENOK LAPTM4B ID2 NRBF2 USP47 TREM1 MYL4 CMAS SOAT1 UCK2 TUBB4A GATA2 OTUD1 LMAN2 GNPDA1 MGST2 MTFP1 PABPC4 PRR9 L1TD1 CNDP2 YPEL5 SH3PXD2A AHNAK FGD4 ATL2 PALLD ARHGAP29 DCTD KAT14 PPME1 GALNT10 ATRAID SH3GL3 NMT2 PUS7 PLEKHA5 IER2 PRUNE2 IL6R EIF3M DLG5 BIRC6 RAB3B TMPRSS13 WARS1 DUSP16 GFPT1 PDPN AKIRIN1 SARAF BRD3 GM2A MPP1 WASL TAF12 CDC37 ODC1 CCS ZNF451 GSTK1 NUP54 SLC25A13 PPIF COG3 MTCL1 MTCH1 GALNT11 MRPS5 CGNL1 CADM1 SLC35D1 SOX4 ANKMY2 TTC39B PAGE4 ARL4C TINAGL1 RIOK3 UBASH3B ATP6V1B1 ETV4 RBMS1 CPPED1 MAN1C1 BMP6 SPTLC2 BCL3 LIMCH1 SHISA5 MX1 HEXB CLTA EIF6 DDB1 ABHD4 SLC44A1 ADORA2B CSF3R BAIAP2L1 STARD10 CD55 SEC23A AK4 SERINC5 SLC1A3 SRSF5 COX5B CAMKV ATG3 TOMM5 COX7B2 NLRP9 LARP1B CYP19A1 STX3 TAF11 CEP164 TAGLN2 HSPA6 PDLIM1 CALB1 MERTK NBAS RAB25 CD9 IGSF3 CYP1B1 TIMM17B HESX1 CTSL PWP1 PGC PGD CDC42 UACA KCTD20 DYNLT3 SCD DNTTIP2 RAB15 PODXL RBM23 IFT172 SLC2A3 GOT1 PAFAH1B3 CGB3 HK1 SLC4A8 LARGE2 ARF4 TK1 PSMD6 MSX2 SLC66A3 ATL3 TIGAR ADAMTS1 SEPTIN6 B4GALT3 TNIP3 FOXH1 C12orf57 ENPEP ATP2B1 MED15 BSG ENO2 NIT2 JADE2 CARMIL1 SURF4 DUSP5 GLIPR2 CDC42SE1 NDUFA8 ALDH3A2 CHMP7 CACYBP MRPL1 GDF3 ZNF90 GALNT7 TINCR XPR1 TMED2 NUCB1 HEXIM1 PSMD14 A4GALT PRDM14 FAR1 PBX1 C6orf132 JPT1 ASAH1 PCYOX1 RNASEK SLC16A2 TPST2 MCAM MYO6 PSMD13 TACC1 LMNA ORAI1 ACACA CHD7 EFNA1 GOLM1 GGCT EIF3J SPRED2 SSR3 NRP1 ABHD6 SLC37A3 CERT1 DCP1A MTAP CDC42BPA IFITM3 TBC1D1 TTC3 FHL2 SLC10A7 SLCO4C1 NDUFB9 QPRT DNMT1 DEPDC1B UBE2T LEFTY2 TMED9 AARS2 GSK3B SLC25A29 AJUBA ZNF335 TUBB3 FILIP1 TIMM50 CHP1 ZC3HAV1 PITX1 TEAD3 RGCC SLC25A39 NID2 CEBPG ABHD11 ABRACL BEX4 CCKBR ATIC CRIP1 MAP1LC3B RAP1GAP2 PCDH1 MAPKAP1 EPHA4 MIIP ALAS1 LAMA1 PRKCI GRN KAZN MAEL CHCHD3 FUNDC1 GPX2 TMEM245 S100A10 DIP2B EPPK1 NOP10 FLVCR2 PSMC2 TFAP2A MMP2 GTSF1 SOCS6 LAMTOR2 AKAP12 TMCO1 GRHPR SP6 CEBPZ NCOA1 TENT5A PCED1B TOP1 VENTX PYGL PYGB CITED2 GRHL2 DDX31 DDT SERPINH1 EIF4G2 MEST YIF1B CEBPA UXT FZD5 RALBP1 SMAGP LAPTM4A PSMA3 PIGH PFDN5 VMA21 HNF1B GLDC CCPG1 MCCC2 ATP12A ST3GAL1 TUBA1A KANK4 SLC19A1 P3H2 YIPF4 SIGIRR FOXP1 ARHGAP18 HS6ST1 MAD2L2 ITM2C PROCR PSME2 HYOU1 MAP4K4 MACIR PCMTD2 SELENOW DDX52 CDA LASP1 UFC1 ITGA6 TRIM2 NDFIP2 SLC47A1 SLC25A4 MPC2 MIEF1 RCC2 ARFGEF1 PRDX4 GNPTAB ATP6AP2 RDX SLC2A1 EDARADD SLC8B1 MYO9A ATOSA PLXNA1 LIPG MYL12B DST HABP2 LMAN1 IDI1 NCBP2AS2 DPPA2 ATP8B2 ZNF326 ABCA1 ETV5 N4BP2 EXT1 PRR5 SEC63 SLC37A4 MLXIP CRIPTO MUC4 TRIM71 SPRING1 DOCK9 MYC IL6ST HAPLN1 RIF1 TRIM28 CORO1C LDHA GRHL1 PGAM1 DSC2 MBOAT2 TSPAN3 ANKRD6 APOA1 MINDY2 NCBP2 PITPNM2 ATF7IP2 MYCN HIC2 NCAPG NLRP2 AGPAT5 PDLIM2 TOR1AIP2 ISOC2 CACNA2D2 CCT8 INA SUSD2 ZMYND8 CCT2 MGAT4A PHLDB2 CGA GAN ST6GALNAC3 SFXN4 CHCHD4 CBFA2T2 CKB SETD2 HSP90B1 SNX17 MGLL NR5A2 CCDC167 STOM NCEH1 SERPINE2 SMYD2 TSPAN18 GRAMD2B FCGBP SNUPN TMBIM6 KRR1 DDX24 TOR3A ASH2L PGM2 PHLDA2 MRPL52 SCGB3A2 ROBO1 TUFT1 SIPA1L2 GCH1 KHDC1L PLPP1 DNAJB6 MMS19 GPM6B OSGEP PRXL2A PRAMEF19 APOC1 ALKBH7 ZSCAN10 CAPN5 JAK1 NUCB2 TET1 BARD1 FUCA1 RAB20 PERP LZTS1 VSIG10 ACTN4 PSEN2 FTH1 SFXN1 TSPYL4 AP1M2 KANSL1 CALCOCO2 PLPP3 HACD3 KRAS PEG10 TRIML2 GMFB HTATIP2 BCL2L12 MYCL SFRP1 CLDN3 AVPI1 ANXA4 ZNF486 SLC4A2 MAPRE1 PRKCH FXYD5 PGM2L1 MCL1 B2M EIF2B2 JPT2 NKAP SAP18 NLN DNAJC3 ADAM9 TCF25 CYB5R1 SEMA6D FXN SRPK1 MRPL15 PIN4 FOXN3 MSH2 MCUR1 FOLR1 MTDH AP2M1 JAM3 NPEPPS BTF3 IGF1 TSLIG1 HAT1 SPRY4 TNFRSF8 DLG3 ARRDC2 CAPG HINT1 CBLB TMED1 NAGA TUBB2A SENP2 ISOC1 CYB561 ERBIN NRDC CSTF3 DCAF7 GAS6 BAIAP2 CTTN FGFR2 INF2 TBC1D10A SLC66A2 KARS1 GSN ZRANB2 PLLP CCT5 NDUFA12 NDUFAF7 NLRP12 PAXX KAT7 HUNK SLC66A1 SLC25A17 ZNF581 PTPRU KCNJ13 ZFHX3 TRMT10C PSMA7 NDUFV1 ARFGEF2 SPCS3 SPIN1 SERTAD2 OLR1 THY1 JARID2 DLGAP4 CEACAM1 PQBP1 BASP1 KLF17 BAMBI NAPRT UBTD1 IDH3G LDLR DRAP1 PBX3 ARID3A ABCG2 UQCRQ BCL2L1 KLHL21 NUDT1 PRSS8 POLR3H TSC22D1 DNMT3L S1PR2 U2AF1L4 CD81 ANXA3 EZR PRDX3 HAS2 CD24 ZNF75D MTM1 SH3BGRL2 ANXA6 ALPL RCBTB1 PLEKHA6 NDUFA13 SLC4A11 SHPK RAD54L2 SLC25A16 ADA2 NAALAD2 IMPDH2 SMPDL3B ANKRD45 ESRRG PRDM1 ACAT1 UBE2K SLC25A19 GPC3 DTX4 MARCHF8 PELI1 SH3BP5 APOE JCAD WLS EIF3K PTGFRN GPRC5C CDH3 DCPH1 GABRB3 MSH6 TBCB PRSS23 PSMB2 PSMG3 P2RY6 NF2 PLBD1 LRRFIP1 PTDSS1 GUCA1A PFN1 CLDN19 HDHD5 FAM234A ITGA5 PRDX6 EPHX3 PRKAB2 TMTC3 LGALS2 ARL5B TRIM56 PA2G4 DPF1 ENAH H2AC25 MTMR14 BEND3 SLCO4A1 RGL2 NRIP3 JUP MVP HLA-F VAV2 ZSCAN2 TGFB3 RAB11FIP1 VPS28 MIF SLC11A2 CDK7 DUSP4 HDGF PHKG2 IGBP1 KHDRBS1 MRPS21 ARHGAP1 CDK6 PTPN14 UBE2O SCNN1A METTL3 PCYT1A TPD52L1 AGO1 SBSPON SMC1A IRX2 TXN CEMIP2 GRB7 DDX43 REEP1 B4GALT1 CHGA SHTN1 PDCL VAPA ANXA1 GTSE1 ANKRD1 BCLAF1 NADK PTGES3 ZWINT KRT19 GNA13 PTP4A2 SGTA LARP6 SH2D4A KHDC3L SERPINB6 CA12 SDCBP SLC35A5 PMP22 SCRN1 ANXA5 DAGLB KRT18 PSMD11 EMC7 TMEM88 MCM4 AGPAT2 WDR11 H3-3B WDR5 TBX3 QARS1 NUDT4 ACTN1 PAK1 NRBP2 HIF1A SLC7A3 PCSK5 MICB NODAL AKAP1 CAAP1 IFITM1 MLEC KDM5B KLF4 CORO1A RAP1GDS1 KATNBL1 PFDN1 CNN2 POLR2I PSME4 PITX2 DDX27 LPCAT4 SMPDL3A ZNF518B PDLIM7 CDH1 CECR2 KIF5A NEIL2 GATA6 HOPX PAICS GATA4 RNF24 UCP2 PAMR1

Column: 41556_2025_1642_MOESM6_ESM.xlsx-supt4_Gpig_EPI_TE_PE_DEG-GeneName
Genes (473): DKK3 HSPB8 TAF4B EVI5 PAIP2B ARPC5 CD34 FBLN1 FDFT1 PLAT ABCD3 ITIH5 PEAK1 ITGB1 SPTSSA DSG2 CREG1 CD200 LIFR CYP1B1 ATP2B1 PRPF40A TFAP2A PRRG4 LRRFIP1 SMYD2 SLC34A2 SEPTIN8 LGALS2 ERRFI1 CYSTM1 COL4A1 GORASP2 LPIN2 TANC2 STBD1 PTPRK GDE1 RHOU IDH1 GNAQ CLDN3 MYO1B SRXN1 ZSCAN21 RNF19B BCL2L1 MCL1 DNMT3B SLC17A6 ERH ADTRP TTC1 PAK1 YTHDC1 CLEC16A ARRDC1 DGCR2 PREX1 AIF1 HYCC1 TPM1 PSEN1 SYNE3 NAA35 ASAP1 MYOF HNF1B MAB21L3 WWC1 ARL5A GULP1 RAB11FIP4 PCYT2 CITED2 PPFIBP2 B3GNT5 PLEKHH1 DUSP6 SMAD7 CNN3 MAL CTTN MYO1D CDC42BPB NHS IL17RD NCAM1 OAT ARHGAP31 MTHFD1 PITPNA EPCAM CPEB2 KRT19 R3HDM4 CADM1 FOLR1 SPARC EPB41L1 HS6ST1 SMC4 TK1 RHOC NIBAN2 ERI1 HINT1 GPR17 TMEM229B MEST MAFG GLOD5 EMP2 CPM RCOR1 PTPRF LASP1 AGO4 APP RASSF8 CALD1 CTSA ACTB GSE1 PRKAB2 EPOR PDGFRA PHOSPHO1 RBM26 USP24 DSP RASSF4 VGLL4 NDUFB4 DUSP4 DNMT3A PTGS2 ADAP1 NUPR1 SUB1 FXR1 TBC1D2 HMGCS1 NAPEPLD EGLN3 RGS8 TFAP2C TFRC ITGA7 THAP9 COBLL1 PLEK2 DAG1 TSPAN5 MSH2 FAM89A PSAT1 LITAF DCBLD1 TMX1 MICAL1 GFPT2 PNPLA8 TMEM245 SLC6A6 GJB6 USP25 CASTOR1 SH3GLB2 EML4 PHLDB2 DAAM1 LSS CD81 PERP TMPRSS11E TNFRSF12A RAPH1 SKA3 GALK1 PKP2 MSN EFS PAXBP1 RNF34 SLC1A3 ACLY ELMO1 FAF2 FUBP3 MAX PRKCZ DUS3L CDCP1 FRMD4B PLEKHA5 ARG2 NANOG GATA4 RAB6B ZNF793 SDC2 FABP3 DOCK5 RAB18 NAV1 ACTN4 PHF6 AKIRIN2 NUCKS1 ALG13 RNF7 TNFRSF1B CAPN2 KLF6 CHD7 CD63 WASL MDH1B CDH5 PLAC1 CTTNBP2 TLE3 PACSIN2 ECI2 CD82 CAMTA2 SH3TC1 SPMAP2 COLEC12 ARHGEF16 TNFRSF21 LAMC1 RSPO3 YES1 MXD1 LMBRD2 NABP1 ST6GAL1 ITGB6 UBXN4 SOX4 TNFAIP3 PWWP2A GRB7 ELF5 RPL35 KRT8 DECR2 MRPL57 EHD1 EEF2 LRRC1 NEK6 CDH3 HIC2 C8orf33 PRPS1 FADS3 ADA SLC40A1 SPINT1 LAMB1 SCUBE3 ASAP2 GPX8 CDX2 CCNE1 ADAM19 USP9X DOCK7 DDAH2 NECAB3 ARL6IP5 ZFAND2A ILRUN CMKLR1 ITGAV ACTN1 MAP3K4 WARS1 OVOL1 ABCC4 SLC27A2 PGAP2 FN1 CASK HMGA1 RNASET2 KRT18 PPP2R5A BTG2 FAM110B FOXN3 KMT5A NR2F2 PTGES KLF10 JPT1 SEPTIN6 DST RPL3 OSBPL5 NUDT22 EFNB2 LRRC32 ACTG1 WDR55 PPARG SLC7A8 IL6ST SCARF1 FNIP2 PLA2G4A CDC42EP3 EOMES SOAT1 KRT80 KCNK5 DENND5B ANKFY1 FLNB HERPUD2 FABP5 ELAVL1 RGN CYP17A1 PPIL4 DYSF NOP56 CUBN PRDX2 PPP1R9A GLUL ST3GAL4 TCF7L1 CALM1 YAP1 WLS ATP13A3 CDH1 NECTIN3 G3BP1 NIN ANXA1 GPIHBP1 ABLIM1 TOP1 TGIF2 MSMO1 CAB39 RXRA WWC3 LCP1 VNN1 ALAD SLC25A4 KIF13B LMNA ATP8B4 ZBTB10 ABL1 PDGFA CUX1 MYO1C ESAM PLEC IPPK YWHAE ELF3 GATA3 PLEKHA2 GRHL2 IRX3 SERTAD2 ITGB2 NEDD9 SEMA6A AK7 CDK2 RAB5A GPRC5B ITM2B NCOA3 HS3ST3B1 PARPBP HK1 NAPA AKAP12 EHD4 LGALS3 CKS1B TUT4 PCBP2 KIF13A CLIC4 GCNT1 ENPP3 SLC44A2 WNT6 TUBB2B STXBP4 ITPRIPL1 RIN1 BSG KRT7 NHERF1 PECAM1 DNMT1 CSNK1D CDA NUP50 SOD3 HELLS CDYL RBM47 FURIN MYH9 PI16 NHERF4 C1orf198 MTSS1 CARHSP1 UTRN HAS2 GNAI1 MYO1E KDM3B AMN SLC43A2 CLN3 MYH10 CTSV MYO5B SLC35A3 CDC14A SDC4 NID2 TRIB1 FLVCR2 ABHD5 ENO1 SLC25A1 E2F1 CLDN4 TMBIM1 ADGRG6 DDX21 ACOX1 ASCL2 FST EXOC3L4 MT1A AKT2 MYC PTPRE PAPOLA CD47 RALB PRDX1 TFCP2L1 IGDCC4 FGFR2 COA7 SLC15A2 PDIA3 USP2 ZMYM1 SHC1 TGFB3 RABAC1 JUP ZFP36
